Paper: PMC3983375
Gene lists read by software from the paper's tables and supplementary files (Rummagene). Names were converted to human gene symbols, whatever the organism studied; row order is not kept.

Column: jm401712t.nxml--Unnamed_0
Caption: to PLpro, along with the human cysteine proteases caspase 3 and cathepsin K (Table **4**)  Inhibitor Selectivity against Human DUBs and Cysteine Proteaseshuman DUBUSP2USP7USP8USP20USP21DEN1UCHL1caspase 3cathepsin K
Genes (7): USP20 USP8 UCHL1 USP2 USP21 SENP8 USP7
